Paper: PMC11966818
Gene lists read by software from the paper's tables and supplementary files (Rummagene). Names were converted to human gene symbols, whatever the organism studied; row order is not kept.

Column: 13048_2025_1647_MOESM1_ESM.xlsx-S1-Supplementary_Table_1_The_IV_of_plasma_cytokines_deCODE; 13048_2025_1647_MOESM1_ESM.xlsx-S3-Supplementary_Table_3_Summary_statistics_of_the_causal_estimates_of_plasma_cytokines_deCODE_on_PCOS_Tyrmi_JS; 13048_2025_1647_MOESM1_ESM.xlsx-S6-Supplementary_Table_6_Summary_significant_statistics_of_the_causal_estimates_of_plasma_cytokines_Decode_on_PCOS_FinnGen
Genes (33): ADIPOQ, CCL11, CCL17, CCL18, CCL22, CCL3, CCL5, CD14, CNTFR, CXCL5, CYTL1, EBI3, IFNAR1, IL10RB, IL12B, IL12RB1, IL16, IL17RA, IL18R1, IL1R1, IL1RN, IL22RA2, IL27RA, IL2RB, IL6R, IL6ST, LIFR, STAT3, STAT6, TLR3, TNFRSF11B, TNFSF12, VEGFA

Column: 13048_2025_1647_MOESM1_ESM.xlsx-S2-Supplementary_Table_2_The_IV_of_plasma_cytokines_Fenland
Genes (42): ADIPOQ, CCL11, CCL17, CCL18, CCL22, CCL3, CCL5, CCL7, CD14, CNTFR, CRLF1, CRP, CXCL5, CYTL1, EBI3, GDF15, IFNAR1, IFNLR1, IL10RB, IL12B, IL12RB1, IL16, IL17RA, IL18R1, IL1R1, IL1RN, IL22RA2, IL27RA, IL2RB, IL6R, IL6ST, IRAK4, LEPR, LIFR, MMP9, SELE, STAT3, STAT6, TLR3, TNFRSF11B, TNFSF12, VEGFA

Column: 13048_2025_1647_MOESM1_ESM.xlsx-S4-Supplementary_Table_4_Summary_heterogeneity_statistics_of_MR
Genes (16): ADIPOQ, CCL17, CCL22, CD14, CNTFR, IL10RB, IL17RA, IL1R1, IL1RN, IL22RA2, IL27RA, IL2RB, IL6R, LIFR, TNFRSF11B, VEGFA

Column: 13048_2025_1647_MOESM1_ESM.xlsx-S5-Supplementary_Table_5_Summary_statistics_of_the_causal_estimates_of_plasma_cytokines_Fenland_on_PCOS_Tyrmi_JS
Genes (28): ADIPOQ, CCL17, CCL18, CCL22, CCL3, CCL5, CD14, CNTFR, CXCL5, CYTL1, EBI3, IL10RB, IL12B, IL17RA, IL18R1, IL1R1, IL1RN, IL22RA2, IL27RA, IL6R, IL6ST, LIFR, STAT3, STAT6, TLR3, TNFRSF11B, TNFSF12, VEGFA

Column: 13048_2025_1647_MOESM1_ESM.xlsx-S7-Supplementary_Table_7_Summary_statistics_of_the_causal_estimates_of_plasma_proteins_Fenland_on_PCOS_FinnGen
Genes (26): ADIPOQ, CCL17, CCL18, CCL22, CCL3, CCL5, CD14, CNTFR, CXCL5, CYTL1, EBI3, IFNAR1, IL12B, IL17RA, IL18R1, IL1R1, IL1RN, IL22RA2, IL27RA, IL6R, IL6ST, LIFR, STAT6, TLR3, TNFSF12, VEGFA
